Gene lists read by software from the paper's tables and supplementary files (Rummagene). Names were converted to human gene symbols, whatever the organism studied; row order is not kept.

Genes (423): SORBS2, LCOR, TTC29, SERBP1, UBE2E3, TNRC6B, AMMECR1, AUTS2, DRGX, KLHL14, LMO4, SPEN, TNIK, KLC1, ONECUT1, ANK2, CCAR1, CELF4, PAK3, NXPH1, FAT3, SP8, PITX2, MZT1, TBCA, OTP, CXXC4, KIF16B, GLI3, ZNF536, PPP2R5A, ARHGEF9, CDH23, LRPPRC, BRPF1, LNPK, DDX39A, DMD, PAXBP1, HOXA11, PRDM1, KCNIP4, RNGTT, ELAVL4, GRIK4, NCKAP1, EBF2, MAP3K1, BZW1, CTNNA2, PHF20L1, SNX3, NRXN3, SALL3, ZNF827, RALGAPA2, RSU1, HOXC5, GRID2, TENM2, MICALL2, RBM26, PKN2, FAF1, PPIP5K2, PAFAH1B1, PSAT1, TENM3, POU2F1, DACH1, CDK14, DYRK1A, TET2, ZBTB18, GRM4, FICD, FEZF1, IVNS1ABP, FGF13, RARB, ERBB4, DCX, ZCCHC7, RPS6KC1, MRM1, CNTLN, DCLK1, YTHDF2, SIX1, TJP1, CDH11, SLC8A3, SLF2, FOXP2, PHYHIPL, MSRB3, ZC3H3, CARM1, DSCAM, ATP5F1A, EXOC6B, ADAMTS6, IFNGR1, CHD7, HOXD3, PBX3, HERC4, ROBO2, AP3B1, RUNX2, PKNOX2, ADGRL3, PPP3CA, ADGRB3, NKX2-2, ANXA1, ZNF366, PUM1, PAPOLA, ANTXR2, TRPS1, ITPR3, BCL9, ZIC4, GPD2, SKIDA1, PAX5, TFAP2A, SALL1, TWIST1, SPATA17, TRPM1, TFEC, ACADSB, PRDM16, CHTOP, HNRNPD, CACNA1E, BHLHE22, DGKB, MADD, VRK2, FOXC1, KCNA1, ARB2A, CYFIP1, FXR1, VPS13D, FAM219A, CCDC178, ERG, WWOX, SIX2, SLITRK5, ESRRG, PSMD14, TBL1X, ATP2B1, KCNC2, ZDHHC14, MECOM, DMRT1, ZFYVE1, BCAR3, HOXA3, ARFGEF2, HNRNPA3, TSHZ1, XRN2, EVX2, TBC1D5, SLITRK4, ZNF608, ZBTB44, SATB2, SLIT2, ARID5B, METAP1D, IDE, CLK4, PPFIA1, CYP7B1, NR4A2, PBX1, SRSF3, TAF4B, ZFPM2, TFAP2D, BCL11A, INO80D, ZNF407, CUL1, CTNNA3, GRIA2, SS18, SOX6, ANKHD1-EIF4EBP3, PRKAA2, NFAT5, LRMDA, SCN8A, SLC8A1, NUP214, EDNRA, FBXL4, AFG1L, PTF1A, DPF3, CNOT1, PTGR3, NEUROG3, NFIX, PREP, APBA1, PCCA, TFDP2, PRDM6, POU6F2, DLX1, RBM39, YTHDF3, ZNF326, TSHZ2, FOXB1, GPATCH2, EFNA5, PPP2R2B, SHOX2, CDC42, ST18, ZSWIM6, MEF2C, HELT, AGAP1, NOL4, NEUROD6, USH2A, CACHD1, HOXC4, RUNX1T1, KIF5A, SATB1, HOXD10, TEAD1, FEZF2, MCTP2, IL1RAPL1, TCF4, LHX9, BTRC, RIMS1, CTCF, DVL3, DNAJC13, ARGLU1, EIF4E2, MCTP1, ADAM22, BCAS3, SLITRK3, UNCX, NR2F1, RBMS1, TMEM260, CLK1, TCF12, EIF4G3, HIPK1, BNC2, CSNK1G3, LRBA, ACACA, POU3F4, EXT1, CACNA1D, OLA1, DIPK2A, KCTD15, AFTPH, MEIS1, SREK1, KMT2E, INPP4B, PTPRD, SOX4, MAGI3, SPRED2, UTP11, FBXW7, NSD2, EBF3, RSRC1, ARHGAP15, BARHL2, PDE4D, FIGN, HIVEP3, BCL11B, RANBP17, GATA3, DUSP6, TSHZ3, MAPRE2, LGI1, LCORL, EEF2K, ARRDC3, TRIP12, NAA30, KMT2C, HIF1AN, ARX, MAB21L2, SPTAN1, HOXD11, CNKSR2, KLF7, SMG6, DBX1, OLFM1, THOC2, NKX1-1, KIAA0825, ERCC1, RREB1, MYCN, BCOR, TLE4, DLG2, HNRNPK, BICRAL, ANO4, SRSF12, PDLIM5, XKR6, FGF14, MAPKAP1, TMEM182, ASIC2, DGKI, RRAGC, KCMF1, ZBTB16, RNF220, USP5, PCDH17, IKZF1, NCOA2, HNRNPM, LGR5, PLAG1, IRX4, ZFP36L1, STXBP5, UBE2H, USP34, DCDC1, PAX6, MBNL2, PAX2, CNOT6L, POLA1, ADAMTS5, PTBP2, RFX3, CADM1, CLTA, HOXA2, DOCK7, RIOK3, ZEB2, TRIM9, SKAP2, CTNND2, PRDM8, CAMKMT, HOXB7, HNRNPH3, NBEA, QKI, TAOK3, NFIA, FMNL2, ELP4, CFAP61, RBFOX2, ONECUT2, RCN1, SAMD4A, ARL4C, CRK, NRXN1, ZNF521, SIM1, TMEM39A, GRIA3, HDAC9, ZFHX4, FOXL1, USP6NL, RNF19A, HOXB5, ASXL1, MBNL1, CNOT2, HIBADH, PRDM13, FOXP1, IQSEC3, ZFHX3, PHOX2B, TLX3, RBFOX1, FBXO33, AP5M1, NRG1, GK2, SYNCRIP, URI1, NKX6-1, TOX3, EXOC6, GRIA4
Column: 11357_2023_840_MOESM2_ESM.xlsx-SuppTable4_Meta-Gene_Hg38

Genes (419): SLC8A3, TNRC6B, HNF4G, FIGN, CUX2, ROBO2, CXXC4, RORB, FOXP1, APBA1, CDH6, VRK2, SORBS2, WWOX, ZC3H3, IFNGR1, UNC79, GSC, SPRED2, ADD1, PPP2R2B, NFAT5, NSD2, PRDM8, NRXN3, TBL1X, DIMT1, KPNA2, CTNNA3, LEF1, SYT1, WT1, ARHGEF7, ZNF521, ZNF608, MAB21L2, SPATA17, SLF2, GATA3, TCF7L2, HOXB6, TRPS1, ARX, PRRC2B, ITPR3, QKI, ZNF326, ACACA, OLA1, ZNF407, TSHZ1, IVNS1ABP, CFAP61, EBF2, PCCA, DOCK1, BCL11A, SRSF12, LRMDA, WDR7, NEUROG3, PAXBP1, KCNA1, EEF2K, MGMT, RUNX2, TCERG1, KCNIP4, PPP2CA, ATL2, GRM4, MBNL2, FBXL4, HNRNPD, SLITRK3, SRSF7, SOX4, NR4A2, ESRRG, CHD7, CCNT2, ADAMTS6, NR2F2, DLG2, CLASP1, SNX24, RAB14, DYNC1I1, KLF7, AP1G1, NRXN1, SRRM1, PDZRN4, XKR6, DUSP6, NFIX, RNF220, KCNC4, SPAG9, FRYL, HOXC4, CACNA1C, ATP5F1A, NBEA, TEAD1, MSANTD1, HOXC5, ZNF366, ZSWIM6, SERTAD4, TAOK3, CELF5, URI1, PRDM1, RPS6KB1, SPEN, PKN2, GALNT16, TENM2, PLAG1, IKZF1, PAX2, HNRNPK, SLK, PSMD14, ST7, TFAP2A, LRBA, TLE4, KIF5A, MBNL1, MAPKAP1, HOXD3, PTPRD, ERG, DBX1, MADD, TCF12, NKX2-2, TTC29, SHOX2, TFAP2D, MBD5, RPS6KC1, ARID5B, HOXD10, NKX1-1, USP34, CTCF, IRX4, NR2F1, CUL1, PTBP2, LGI1, PITX2, PHF20L1, PBX1, TMTC2, SIX2, DLX1, ZFHX3, DMAC1, OTP, GRIA2, DCLK1, BNC2, SATB2, RNF2, OXR1, PHOX2B, EPHA7, WDPCP, ARHGEF9, DACH1, NCKAP1, ATP6V1C1, ARL4C, TLX3, EXOC4, HDAC9, SATB1, KCNJ3, BTRC, HOXB7, HOXA11, TFDP2, MRM1, PIP4K2B, POU3F2, GPATCH2, FBXO33, KCTD15, GPD2, HIBADH, HOXA3, SALL3, GDF5, PRDM6, XPO1, PRKCE, FMNL2, TWIST1, CELF2, PRDM13, UBE2G1, CNKSR2, TTC39C, MAP3K20, HNRNPA3, PCDH17, LHX9, RIMS1, FBXW7, CADM1, ZEB2, MCTP2, CDH23, FAM78B, ARFGEF2, TJP1, DOCK7, PAFAH1B1, KCNC2, IKZF2, IMMP1L, CELF4, NKX6-1, BARHL2, TLK2, GRID2, EDNRA, UNCX, C1orf87, MEIS1, ZNF536, RBFOX2, PTGR3, RAB6A, DMD, RARB, SS18, GAS1, ELP4, SKIDA1, NRP2, HOXB5, NXPH1, CSNK1G3, TENM3, GLI3, FAM53A, PSAT1, TRIM67, DGKI, CDC42, ZFR, KDM6A, DDX39A, LNPK, CASZ1, BCAR3, TFEC, ST18, RIOK3, RSRC1, SPRY2, PAX5, QTMAN, FGF14, GRIA4, COL5A1, BCOR, TSHZ3, TSHZ2, RREB1, ASCC3, YTHDF3, ANTXR2, BCAS3, ZFHX4, CLK1, EIF4E2, MDFIC2, MECOM, MED13, VPS13D, FGF10, FEZF1, GK2, FOXB1, IPO5, BHLHE22, RBFOX1, BACH2, DNAJC13, PKNOX2, SIX1, SNX3, LRPPRC, ARB2A, FOXQ1, GRIK2, CACNA1D, DLG1, CACHD1, TMEM260, ZNF827, MRPS9, OLFM1, ERBB4, CNTLN, USH2A, TNIK, PAK3, ANO4, TET2, SRSF3, ONECUT1, TOX3, EVX2, SLC35D3, MICALL2, POLA1, CDK14, AP5M1, PUM1, EXOC6, SYNCRIP, SLIT2, TBC1D5, ERI3, CAMKMT, PREP, DHX15, METAP1D, EBF3, ARHGAP15, TAF4B, DRGX, DSCAML1, LRP1B, TRIM9, TRPM1, HIF1AN, PPP3CA, BICRAL, ATG4C, POU6F2, TCF4, AFG1L, INPP4B, PPFIA1, SLITRK4, HIPK1, POU2F1, TBCA, HOXD11, CDK8, CCDC178, RUNX1T1, USP6NL, PRKAA2, ATP2B1, ANXA1, YTHDF2, CYP7B1, CCAR1, RCN1, FOXP2, TAOK1, CLK4, PRDM16, TMEM182, RNF19A, NOL4, ADGRB3, FAF1, NEUROD6, GRIA3, TFAP2B, FOXC1, KMT2E, RBM39, FGF13, RALGAPA2, NUAK1, ERCC1, CNOT1, AUTS2, PTPRA, PEX14, RANBP17, FAT3, LMO4, PTF1A, C12orf42, PPP4C, MAP3K1, HIVEP3, MCTP1, CTNND2, CLOCK, ADAMTS5, HOXA2, EXOC6B, KIAA1328, ZBTB18, SKAP2, SCN8A, ZFP36L1, SOX6, CNOT2, SIM1, CNOT4, CNOT6L, PDZD2, ZFPM2, ACADSB, NFIA
Column: 11357_2023_840_MOESM2_ESM.xlsx-SuppTable4_X_laevis-Gene_Hg38

Genes (433): UBR5, ZHX2, NFIA, AUTS2, PNN, CACNA1D, LRP1B, DICER1, DCDC1, NRP2, GRIA4, CYP7B1, NR2F1, YTHDF2, CACNA1E, DNAJC1, ASIC2, QKI, KIF5A, DRGX, DLG2, TMEM182, ADAMTS6, MBNL1, SKIDA1, OGT, GABRG3, DACH1, IQSEC3, MCTP1, CFAP61, MZT1, LRPPRC, ZNF423, OLIG1, PRDM6, ZCCHC7, LRRN3, ROBO2, CUX1, UNCX, CAMK2A, DGKI, SOX6, OLFM1, INO80D, AP2M1, PSAT1, MAB21L2, ADGRB3, VRK2, CACNA1C, USP34, FGF14, HIBADH, GLCCI1, FBXL4, DCX, METAP2, NCKAP1, CHD7, HOXA11, HNRNPK, EFNB1, HOXA2, CCDC178, PRDM1, CCNT2, DNAJC13, NKX1-1, SORBS1, HNRNPD, FOXC1, PAFAH1B1, ZNF407, TNRC6A, SOX4, HIF1AN, TFAP2B, MSRB3, TAOK2, PDE4D, TFEC, TAOK3, HIVEP3, CCAR1, NKX2-2, KLC1, ASXL1, GPD2, TOX3, HERC4, CARM1, ERBB4, ADGRL3, ETV1, TUBGCP4, PRRC2B, ARHGAP5, URI1, WDR7, DMRT1, TWIST1, ZNF326, CAMTA1, ST18, KCNC2, PPIP5K2, AFTPH, TMEM39A, IL1RAPL1, ZFYVE1, TBCA, RFX3, GAS1, UBE2E3, TFAP2D, ARL4C, BICRAL, IRX3, PDLIM5, RARB, SAMD4A, MICALL2, CELF4, PPFIBP2, CLTA, ZNF536, LMO4, CASZ1, CDH11, MBTD1, PHYHIPL, PRRC2C, TNRC6B, BACH2, IRX4, LCORL, AMMECR1, RALGAPA2, PBX3, TBR1, SIM1, ZNF608, GRM4, SLITRK2, LRBA, PBX1, ACACA, EVX2, FGF8, RIMS1, TBC1D5, RPS6KC1, SRSF3, RIOK3, HAPSTR1, FOXH1, ZIC3, KIAA0825, SPTAN1, POU3F4, ARGLU1, TET2, CRK, TJP1, SETD5, NRXN1, RNGTT, PPFIA1, ZFHX4, HOXD10, VPS54, FGF13, BCL11B, ZBTB44, EFNA5, RRAGC, FOXP1, WWOX, ACSL6, CLK4, OTP, TOX, TBL1X, KCNH8, RANBP17, ITPR3, RNF220, PAX6, DSCAM, SMG6, MRM1, FGF5, DGKB, ZNF521, OXR1, PAN3, CHTOP, PAPOLA, UBA3, USP5, LSAMP, PHOX2B, USH2A, RUNX1T1, SIX1, CNOT6L, GLI3, PRKAA2, LGI1, RCN1, IDE, KMT2C, RBFOX2, NFIB, CNKSR2, CNOT1, MBIP, SRSF12, HOXC5, RBMS1, UBE2H, KCNA1, HNRNPDL, HIVEP2, PAX5, FEZF2, LNPK, ARHGAP15, LRMDA, RBM26, ESRRG, JARID2, SERBP1, SALL3, NUP214, PAXBP1, SREK1, FAF1, POU6F2, KCTD15, DLX1, RNF217, ARRDC3, SPEN, ATRN, GALNT16, SRSF11, HIPK1, DDX39A, FICD, CACNG2, ZIC4, PRKD1, NR4A2, FOXB1, HELT, SP8, CLASP1, EEF1A2, MAPRE2, ANK2, POU4F2, SALL1, SATB2, TCF12, PCDH17, LTBP1, BCAS3, NXPH1, SLITRK3, FEZF1, DPYD, ENOX1, ARID5B, KDM6A, AGAP1, RHOB, TRPS1, FST, RREB1, POU3F3, SKAP2, BARHL2, ZDHHC14, HNRNPH3, TENM2, PPP2R2A, HOXB5, SHOX2, IVNS1ABP, TLK2, PRDM16, KCNH1, DIPK2A, PAX2, ASCC3, SS18, PUM2, RAPGEF5, PKN2, SLITRK5, TAB2, ADAM22, SRCAP, XRN2, DYRK1A, TSHZ3, ABLIM1, PPP3CA, BCAR3, BCL11A, PKNOX2, EBF3, FMNL2, MEIS1, MACROH2A1, SOX3, HAT1, ZEB2, DPF3, BZW1, BNC2, PTPRD, SYNCRIP, MAPKAP1, SCN8A, ZFP36L1, SATB1, WBP1L, TEAD1, RBM12, ZBTB16, VPS13D, PTF1A, PDGFC, SPATA17, ZBTB20, RAB2A, ZMYND8, KMT2E, DOCK10, STXBP5, YTHDF3, RSRC1, KLHL14, HOXC4, GGNBP2, TCF4, MAFB, IKZF1, MITF, SLITRK4, SLF2, PCDH7, ARID2, HOXB7, ERCC1, TSHZ2, MECOM, KLHL20, FAT3, ERG, GRIA3, CTNNA2, XBP1, CTCF, PITX2, PRDM13, AGO3, CCNL1, NR2F2, RAB11FIP2, EBF2, SNX2, ANKHD1-EIF4EBP3, PNISR, ASXL3, CNOT4, ZNF366, NDST4, SLK, CUL1, TLE4, BTBD3, ZFR, FOXP2, WDPCP, SLC8A1, ARHGEF7, RBFOX1, TENM3, NOL4, SPRED2, EIF4G3, CAMKMT, AP5M1, LCOR, ZFHX3, ZMYM2, BCOR, TRIP12, CXXC4, PROX1, TMEM260, ITGB3BP, GK2, TFDP2, NRXN3, FOXL1, ADD1, HOXA3, FAM78B, HDAC9, ATP5MC3, KLHL32, GRM1, MAGI3, NAA30, KCNIP4, BRPF1, FIGN, BCL9, CSNK1G3, ZBTB7C, TFAP2A, PREP, EXT1, LGR5, PCDH19, ELAVL4, GRIA2
Column: 11357_2023_840_MOESM2_ESM.xlsx-SuppTable4_X_tropicalis-Gene_Hg38

Paper: PMC10828168
